Paper: PMC12532594 (part 2 of 2)
Gene lists read by software from the paper's tables and supplementary files (Rummagene). Names were converted to human gene symbols, whatever the organism studied; row order is not kept.

Column: 41380_2025_3119_MOESM1_ESM.pdf-157-TP63
Genes (28): ADRB1, APOLD1, ARAP2, CBFA2T3, CIBAR2, CILK1, CRACD, EFHC2, FAM47E, FGF22, FRMD6, GCNA, GOLGA8O, GP1BB, HS3ST5, IL15, JCAD, LARGE2, LTBP4, OPRL1, SCGN, SLC24A1, SLC6A1, SNAP25, TRPC1, WNT2B, ZC2HC1A, ZMAT4

Column: 41380_2025_3119_MOESM1_ESM.pdf-159-CLMP
Genes (27): ACKR2, ADAM8, ANO7, APLN, ARHGAP24, CYRIA, FRRS1L, GPSM2, KIF17, NAALADL2, NFATC4, NGFR, NKAIN4, NRXN2, OLIG2, PCDHGA5, RHEBL1, RSPH1, SCML2, SCNN1B, SPTSSB, STX3, SYTL5, TKTL1, TMEM221, ZBTB47, ZNF222

Column: 41380_2025_3119_MOESM1_ESM.pdf-161-LDHD
Genes (30): ADAM21, ALKAL2, ATOH8, C3orf80, CATSPERG, CFAP20DC, CLDN5, DHH, DRC12, ENKUR, ETV2, FAM241A, FANK1, FBLN2, HECW2, HLA-DQA1, INHBB, MCOLN2, MYT1, NFE2, NRXN3, P2RX6, PCDHB13, PRKN, RBP1, SHC2, SRGN, SSH3, STING1, ZNF491

Column: 41380_2025_3119_MOESM1_ESM.pdf-163-ILRUN-AS1
Genes (27): ATP10B, BAIAP3, CALB1, CPM, DHRS12, DRC2, DSC3, EEIG2, EPCAM, LCP2, LPAR1, LRRTM3, NPR3, NRG2, PDE1A, PLPPR1, PTGS2, RCSD1, SPMIP1, SPOCK2, SPRN, SYT7, TGFBR3, TIGD3, TMEM150C, TMPRSS7, TOX2

Column: 41380_2025_3119_MOESM1_ESM.pdf-165-ARHGAP45
Genes (30): ABCG2, ADRA1A, CA5B, CAMK2N2, CCDC122, CCDC159, CHADL, CLSTN2, CTSH, DACT1, DLC1, DNAAF1, GALNT15, HELB, HRK, KCNH1, LIMS3, MEIOB, MESP2, PCDHAC1, PIP5KL1, PITX3, PPP1R13B, RESF1, SAPCD1, SIX1, TMEM102, TNFRSF6B, USP43, ZNF862

Column: 41380_2025_3119_MOESM1_ESM.pdf-167-DZIP1L
Genes (26): ANKRD24, C1QTNF12, CAMK2A, CIMIP2C, CPED1, ELAVL4, FAT2, FEZF1, GABRG3, GCNT3, HYKK, ICAM4, LUM, MAPK8IP3, MUC16, NTN4, PCDHB11, PCP4, PTPRR, RILP, SELPLG, TCAF2, TEX22, TRPM3, ULK2, WNK4

Column: 41380_2025_3119_MOESM1_ESM.pdf-169-ATP8
Genes (26): ANKRD23, AVIL, C16orf96, C1orf232, CALY, CD200, CLGN, CNNM1, DYSF, GIPR, H2BC8, KLHL4, LRAT, MAL, MFNG, MIA, MYO15B, P2RY2, PCDHGA1, PCDHGA11, PTAFR, RAB20, SNX32, SRCIN1, TNFSF12, ZNF214

Column: 41380_2025_3119_MOESM1_ESM.pdf-170-OXTR
Genes (27): BEST3, CARMIL3, CFAP54, EXTL1, FBLIM1, GABRP, HABP2, HS1BP3, IRS4, KIF26A, KRT16, KSR1, KY, MAGEE1, PAFAH1B2, PAMR1, RSPH14, SAXO2, SLC24A3, SMIM5, TCIRG1, TMSB15B, VWA3B, WNT10B, ZBTB46, ZNF575, ZNF843

Column: 41380_2025_3119_MOESM1_ESM.pdf-172-SPNS2
Genes (21): ATP6V1C2, CCR3, CYP46A1, EGFL8, ENPP1, FBN3, HS3ST1, KAZALD1, LURAP1L, MROH8, PAPLN, PCDHB3, PIERCE2, PTPRM, QRFPR, RASEF, RGPD1, RGS14, SPOCK1, TOGARAM2, UGT8

Column: 41380_2025_3119_MOESM1_ESM.pdf-174-LDAF1
Genes (29): ANKRD2, ANKRD36C, C2orf92, CLDND2, COL6A3, DNAI7, EFCC1, ESRRG, FAM156B, FGFR4, FGGY, GPR146, GPRASP1, GSTT2, HID1, ITGA2B, KLRG2, LRRC2, OSR1, RCAN2, RIMBP3, SEZ6L2, SH2D6, SLC26A11, STS, SYTL1, VXN, ZDHHC22, ZNF497

Column: 41380_2025_3119_MOESM1_ESM.pdf-176-ENTPD1
Genes (26): ABCC9, ADCY5, AK8, ASGR1, CCDC169, CFAP70, COLEC12, DNAH12, EFCAB11, FOXP2, LTB4R, MEIOC, MGAT4A, MINAR1, MISP, MRO, MSS51, PATJ, PDE9A, PROCA1, RASA4, RDM1, TBX15, TMEM181, TSACC, ZNF560

Column: 41380_2025_3119_MOESM1_ESM.pdf-178-NTN5
Genes (28): ADAMTS4, ALPK1, CFAP74, DMC1, DNAH9, DNASE1L2, DOCK10, ECEL1, GALR2, GRID2IP, H4C4, HS3ST4, ISLR2, KNDC1, LRCOL1, MMEL1, PARM1, PBX4, PKDCC, PNPLA7, POMK, SEMA4A, SNORC, TMEM106A, TMEM26, TTC23L, UPK2, ZFP69B

Column: 41380_2025_3119_MOESM1_ESM.pdf-180-LRRC7
Genes (27): ATL1, CCDC190, CLEC18B, DPP4, EML5, FTCD, H4C14, KCNT2, KIAA0319, LPAR3, LRRC14B, MDGA2, MYH7B, MYO1G, NAGS, NTNG2, OBSCN, PCDHGB3, PDGFB, PRIMA1, PRPH, RBMS3, RHBDL1, SAMD13, TMEM151B, TSC22D3, ZNF345

Column: 41380_2025_3119_MOESM1_ESM.pdf-182-NMU
Genes (27): ABHD1, ANKUB1, BNIPL, CHRD, CYP2E1, DYNC1I1, GATA2, GOLGA6L4, KIAA0825, LYPD6B, MCF2L, PANX2, PCLO, RTL9, RTP1, S100A13, SEMA3G, SERPINI2, SLC4A4, SPEF2, TLE6, TMEM229A, TNNI3K, TUBB4A, VRK2, ZFP2, ZNF782

Column: 41380_2025_3119_MOESM1_ESM.pdf-184-H2BC17
Genes (18): ADAMTSL3, CALML6, CHD9NB, CPA5, FMO1, GALC, GPR157, IZUMO4, KALRN, LAMA2, MPP4, PGF, PLCG2, RIBC2, UNC5A, VSTM2L, WDR86, ZNF567

Column: 41380_2025_3119_MOESM1_ESM.pdf-185-HNRNPA1L
Genes (21): CBLN3, COLQ, DLEC1, DNAAF11, FSTL4, GATA6, GHR, KLHL35, LRRC74B, MAGEH1, MCIDAS, NIPSNAP3B, NPAS4, NUDT17, PCDHGA8, PDZK1, PTGS1, REPS2, SYNPR, THSD4, TTC39A

Column: 41380_2025_3119_MOESM1_ESM.pdf-187-PCDHGA7
Genes (22): ACOT11, C1orf21, CABCOCO1, CFP, COL28A1, CRACR2B, FBXO15, FGF19, HCN2, LPAR2, PCBP3, PCDHAC2, RASSF5, SATB1, SMIM10L2B, SYT6, TRIM6, TXNDC2, UPK3B, VTCN1, VWF, ZNF41

Column: 41380_2025_3119_MOESM1_ESM.pdf-189-PNCK
Genes (31): ABCG4, ACTRT3, ADAMTS12, AKAP19, ANKRD44, ATP13A4, CCDC180, CCDC88B, CDK15, CFAP276, CRYGS, FRAT1, GDA, GLYATL2, HORMAD2, HSD17B8, KLF14, LMO1, LURAP1, MAB21L2, MESP1, MORN3, MYLK3, NLRP1, OPCML, RGR, SH3TC1, STXBP6, TBC1D26, TINCR, ZFR2

Column: 41380_2025_3119_MOESM1_ESM.pdf-191-COMMD3-B
Genes (28): ARHGEF16, CCDC102B, CCDC150, CFAP96, CHRM4, CLMN, CYP24A1, CYP27B1, DRP2, EFHB, GOLGA8R, GSTO2, KIRREL3, KISS1R, LRGUK, MITF, NPAS2, PCDH17, RASL11A, RIMBP2, RPRM, SIGIRR, SPON1, TFPI, TPD52L1, TRIM7, VAMP8, ZNF19

Column: 41380_2025_3119_MOESM1_ESM.pdf-193-NFAM1
Genes (24): ACTA1, ALDH1L2, ATG9B, C2, CABP7, CDH22, CHD5, COL5A2, ELAPOR1, FNDC5, FOXO4, FREM1, HTATIP2, LY6G5C, ODAD2, PCDHB15, PCK2, ROBO2, SLC32A1, SYTL4, TAS2R20, TRIM2, TTC21A, ZNF135

Column: 41380_2025_3119_MOESM1_ESM.pdf-195-TESK2
Genes (25): ADAMTS2, ADGRL3, C3orf70, C6orf163, CORT, DENND1B, ERO1B, FAM167A, IL10RA, KLHDC1, LAMA3, LPIN2, LRRK1, MGARP, MSX1, NKX6-2, NXPH3, PCDHGA12, PCDHGA2, PILRA, PSORS1C1, RAG1, SCART1, SMPD3, WIPF3

Column: 41380_2025_3119_MOESM1_ESM.pdf-197-MTCO1P42
Genes (18): ACE2, ANO9, AOC3, CIMIP5, CSMD1, FRAS1, GCK, GRIP2, GRM8, IFNE, KLF2, MRAP2, NUPR1, PRR18, RIMBP3B, SCN3A, TMEM220, U2AF1

Column: 41380_2025_3119_MOESM1_ESM.pdf-198-NR1H4
Genes (13): CAPN9, CCDC183, CD180, CHST6, DRC7, EFCAB5, MYBPC2, NKPD1, PDZD7, PODNL1, SLC13A3, ZNF488, ZNF763

Column: 41380_2025_3119_MOESM1_ESM.pdf-199-Gene_symbol
Genes (9): AHDC1, CLASP2, FBN1, FRY, GOLGA8N, HYCC2, NMNAT2, PECAM1, UTP14C

Column: 41380_2025_3119_MOESM1_ESM.pdf-200-Gene_symbol
Genes (7): ADAMTS12, DNAH1, DOCK10, GRIN1, MMS22L, RANBP3L, TFPI

Column: 41380_2025_3119_MOESM1_ESM.pdf-202-DIPK1C
Genes (26): ANGPTL1, ARID3A, BCAN, CACNG7, COL14A1, CRMP1, DLGAP1, DLX5, ENTREP2, HES2, LIPT2, LRRC3, NDRG2, PCDH1, PKP1, PMEPA1, RGS16, RNF180, ROR1, SERPINF1, SORCS2, SPRN, TMEM45A, TOX3, TRIM2, WNT11

Column: 41380_2025_3119_MOESM1_ESM.pdf-203-ASPHD2
Genes (28): ANK3, APCDD1, CXXC4, ELAVL3, GIN1, GPR155, HBA1, HDC, HOXB3, IGFBP5, INSM1, KREMEN2, NEGR1, NFE2L3, PAK3, PCDH19, PCDHGA2, PLAAT1, PPP1R13B, PRDM1, SCD5, SPOCK1, SSPN, ST18, SULF2, TMEM178B, ZNF175, ZSCAN31

Column: 41380_2025_3119_MOESM1_ESM.pdf-204-CD24
Genes (25): ACTG2, ACVR2A, AUTS2, CCDC82, DAB1, DMRTA2, ESPN, FILIP1L, GNG2, GNG4, GZF1, KCNN4, KIAA0513, LRATD1, MFAP4, MT-ND3, NOG, PHYHIPL, RASSF4, SFMBT2, SHROOM2, ST8SIA5, TNFRSF19, VCAM1, VWA1

Column: 41380_2025_3119_MOESM1_ESM.pdf-205-PXDN
Genes (25): ADAMTS9, ANK1, ARHGAP42, AXL, DTX4, FAM124A, HEG1, HLA-DMB, HLA-DRB5, ITPR3, KMT2D, LRRC4, MBOAT1, NBPF19, NQO1, PDPN, PGM5, PLEKHG4B, PLXND1, SDC4, SEZ6, SRGAP1, TENT5B, UBR4, ZNF69

Column: 41380_2025_3119_MOESM1_ESM.pdf-206-MDN1
Genes (24): ALPL, CBR3, CELSR1, F3, FBN2, GABRQ, HECTD4, HERC2, ICAM1, ITGA5, JMJD7-PLA2G4B, LRRC37B, LY6H, NBEA, OPLAH, PDE3A, SLC1A2, SLC8A1, SNAI2, STK17B, STRIP2, TEK, ZIC4, ZNF483

Column: 41380_2025_3119_MOESM1_ESM.pdf-207-B3GALT1
Genes (28): ARMCX1, ATP1A2, B3GALT5, C6orf118, CYP1B1, DOK6, ENPP2, FKBP11, FOXJ1, ITGB3, KANTR, LMO7, LOXL2, LRRC15, MYO18A, NAV2, NBPF14, NEK7, NPIPB3, PDE8B, PHF11, RALYL, RFX4, SORL1, STX1B, TRIM66, TTLL3, ZBTB38

Column: 41380_2025_3119_MOESM1_ESM.pdf-208-KIAA1614
Genes (25): A2M, ATP8B1, CARD16, CDH6, CNR1, COCH, DNHD1, ERBB4, FAM227A, FAM229A, FBN1, HKDC1, HLA-DPB1, MC1R, MFAP5, NFATC4, OBSCN, PLAUR, SEMA6D, SH3BP1, SMTN, SYNCRIP, TLR4, UNC80, VPS13D

Column: 41380_2025_3119_MOESM1_ESM.pdf-209-NCKAP5
Genes (21): ATOH8, B3GNT9, CD101, CDC42BPG, CDH1, CFAP126, CHRNA9, CXCL12, DNAH1, EEPD1, FAM181A, GRAMD1A, NPIPB5, RBMS1, RBPMS2, SPTBN5, TBC1D2, TC2N, TGFBI, TRERF1, TRIM71

Column: 41380_2025_3119_MOESM1_ESM.pdf-210-MICAL2
Genes (24): AHNAK, ANKRD63, CAMK4, COL5A1, DLC1, ELMOD1, EMILIN1, EPAS1, FAT3, FUT4, G0S2, IER3, INSYN2B, MMRN1, NPIPB4, PNPLA7, SDK2, SFRP4, ST3GAL1, STC2, SYNE2, SYT14, TMEM132E, XYLT1

Column: 41380_2025_3119_MOESM1_ESM.pdf-211-PHLDB2
Genes (26): ABCA13, ADAMTSL1, ANKRD36C, CCDC80, CLDN11, COL5A2, COLEC12, CTDSPL, EMP1, FHIP1A, FMN1, HLA-DQB2, IGFBP4, JCAD, LIN9, MOK, MYRF, PCOLCE, PRX, RYR2, SERPINE1, SIAH3, SLFN5, TNXB, WNT5B, ZDHHC11

Column: 41380_2025_3119_MOESM1_ESM.pdf-212-SLIT3
Genes (23): ALDH3A1, ATP2A1, CAVIN2, CIMIP5, DSP, EHBP1L1, FUT9, GALNT5, HMGA2, IFNE, IL1R1, KRT18, MGST1, MICB, MT2A, MYH3, NBPF20, NWD1, PAPSS2, RCN3, TCIRG1, TGIF2-RAB5IF, ZBTB3

Column: 41380_2025_3119_MOESM1_ESM.pdf-213-FLG
Genes (25): BICC1, CCR1, CD68, CHODL, CHST9, CLMP, DNER, ETS1, FAT4, FLNC, FN1, GDF10, H1-0, HECW2, HMOX1, IL7R, LRRK1, MYL9, OXTR, PSORS1C1, SCAND3, SEMA7A, TAS2R4, TFPI, VWF

Column: 41380_2025_3119_MOESM1_ESM.pdf-214-COL6A2
Genes (28): BNC1, CAPG, CASP4, CDCP1, COL1A2, CPZ, CYBA, DOCK10, ECM1, EMILIN2, FGF5, GATA2, GPNMB, GREM1, GYPC, ISL1, MRGPRF, MYPN, PAPPA, PRSS12, SH2D4A, SLITRK2, TBX15, TGM2, TMEM200A, TNNT1, TOR4A, WDR38

Column: 41380_2025_3119_MOESM1_ESM.pdf-215-SLC16A3
Genes (24): ABI3BP, ABLIM3, ANPEP, ARHGAP24, BGN, COL12A1, FAM167A, FAP, GALNT6, HTATIP2, INHBA, LY6K, MME, MRS2, MUC16, PARP8, PEAR1, PRLR, PRRX2, RAB3B, RAC2, ROR2, STRC, WNT5A

Column: 41380_2025_3119_MOESM1_ESM.pdf-216-STAT6
Genes (28): ADAMTS2, AOX1, CASP10, CCBE1, CCN4, CDK15, CGAS, CLEC14A, COL3A1, ENG, FOXC2, FOXD1, FOXF1, GPRC5A, HOXA9, IGF2, IL1B, LTBR, NLRP1, PSG4, QNG1, SERPINB2, SERPINB7, SLC17A9, SLC43A3, VEGFC, VRK2, WNK4

Column: 41380_2025_3119_MOESM1_ESM.pdf-217-FLI1
Genes (12): CDH13, COL6A3, DKK1, FOXL1, FXYD5, KRT34, MT1E, NR2F2, SRGN, TBX3, TFAP2A, UTP14C

Column: 41380_2025_3119_MOESM1_ESM.pdf-219-WNK4
Genes (31): ABI3BP, ABLIM3, ARHGAP24, BGN, CASP10, CDK15, CGAS, CLEC14A, CYBA, EMILIN2, FAM167A, GALNT6, HTATIP2, INHBA, ISL1, KRTAP2-3, LY6K, MYPN, NLRP1, PARP8, PRRX2, RAB3B, RAC2, ROR2, SLC16A3, SLC17A9, SLC43A3, STAT6, TFAP2A, TRPV2, VRK2

Column: 41380_2025_3119_MOESM1_ESM.pdf-221-SH2D4A
Genes (27): ADAMTS6, ANPEP, BNC1, CALHM2, CAPG, CLMP, COL1A2, COL6A2, CPZ, DNAH12, DNER, ECM1, ETS1, GATA2, GREM1, HMSD, ITGA10, LRRK1, MICB, MRGPRF, PAPPA, PEAR1, SLITRK2, TBX15, TMEM200B, TNNT1, WNT5A

Column: 41380_2025_3119_MOESM1_ESM.pdf-223-OXTR
Genes (33): ALDH3A1, BICC1, CHODL, CLDN11, DSP, FAT4, FLG, FLNC, FN1, GABRE, H1-0, HMOX1, IL7R, LUM, MGST1, MOK, MT2A, MUC20, MYL9, MYRF, NWD1, PCOLCE, PRSS12, QPRT, SCAND3, SCART1, SEMA7A, SLIT3, TAS2R4, TCEA3, TFPI, TMEM154, TOR4A

Column: 41380_2025_3119_MOESM1_ESM.pdf-225-JCAD
Genes (29): CCDC80, CTDSPL, EHBP1L1, ELMOD1, FMN1, GALNT5, GDF10, HLA-DQB1, HMGA2, IGFBP4, IL1R1, KRT18, LRRC2, MYH3, NBPF20, NPIPB4, PHLDB2, PNPLA7, RCN3, SCEL, SERPINE1, SIAH3, SMTN, SP140L, TGFBI, TMEM132E, TNFRSF1B, TRMT9B, UNC80

Column: 41380_2025_3119_MOESM1_ESM.pdf-227-EMILIN1
Genes (33): ADAMTSL1, AHNAK, ANKRD63, CHRFAM7A, COL5A2, CRISPLD2, CXCL12, DLC1, EHHADH, EMP1, FAM181A, FHIP1A, FRMD6, FUT9, G0S2, HLA-DPB1, IER3, KANTR, MC1R, MMRN1, NPIPB5, PDE8B, PLAUR, SFRP4, SYNE2, SYT14, TC2N, TES, TNXB, TRERF1, TRPV3, WNT5B, XYLT1

Column: 41380_2025_3119_MOESM1_ESM.pdf-228-ERBB4
Genes (34): A2M, ATOH8, B3GALT1, C6orf118, CDH6, CNR1, COL5A1, CYP1B1, DNAH6, DNHD1, DNMT1, DRC1, EPPK1, ETS2, FAM229A, FBN1, FKBP11, FOXJ1, GNAO1, GRAMD1A, IL11RA, ITGB3, LOXL2, PDE3A, RALYL, RBMS1, RYR2, SEMA6D, SH3BP1, SORL1, STC2, TBC1D2, TLR4, VPS13D

Column: 41380_2025_3119_MOESM1_ESM.pdf-230-ALMS1
Genes (34): AQP4, B3GALT5, CCDC57, CD101, CDH1, DTX4, ELF4, FBN2, GPR135, GSDMD, HEG1, HKDC1, HLA-DMB, HSPA1A, ITFG2, KMT2D, LMO7, LRCH3, LRRC15, LY6H, MDN1, MICAL2, MYO18A, NAV2, NBPF14, NBPF19, OPLAH, PLEKHG4B, SETBP1, SLC1A2, STRIP2, TEK, TTLL3, ZBTB38

Column: 41380_2025_3119_MOESM1_ESM.pdf-231-GABRQ
Genes (34): AAK1, ADAMTS9, ADCY9, AXL, BAHCC1, CARD16, COCH, DAB1, DMRTA2, DOK6, ENPP2, ESPN, F3, FAM124A, GLCCI1, GZF1, HLA-DRB5, ITPR3, KMT2A, MSH5, MYBL1, NAV1, NBEA, NOTCH2NLA, PAPOLG, PGM2L1, PLXND1, PXDN, RALGAPA2, RFX4, SEZ6, TENT5B, TSPAN15, ZNF519

Column: 41380_2025_3119_MOESM1_ESM.pdf-232-PHYHIPL
Genes (35): ACVR2A, ANOS1, BCAN, CCDC82, CD24, COL14A1, CXXC4, DMD, ELAVL3, FILIP1L, GIN1, GNG2, HBA1, HOXB3, IGFBP5, INSM1, KCNN4, KREMEN2, MT-ND3, PAK3, PCDH19, PRDM1, PSEN2, RNF180, SCD5, SFMBT2, SHROOM2, SPOCK1, ST18, SULF2, TMEM178B, TNFRSF19, TOX3, WDR70, ZNF175

Column: 41380_2025_3119_MOESM1_ESM.pdf-234-SERPINF1
Genes (29): ANGPTL1, ANK3, APCDD1, C1orf50, C4B, CACNG7, CHRNA1, CRMP1, DENND1C, DIPK1C, DLGAP1, DLX5, DNM3, ENTREP2, LCORL, NALF2, NDRG2, NFE2L3, NRXN3, PCDH1, PKP1, PMEPA1, RGS16, ROR1, RUNDC3A, SORCS2, SPNS2, SPRN, VAV3

Column: 41380_2025_3119_MOESM1_ESM.pdf-235-CLVS2
Genes (18): CHRD, COL25A1, CPLX2, FBN3, GJB2, IFIT2, MASP1, MGAT4C, MMP7, MYT1, NPL, NTRK2, RGR, RGS8, RLBP1, SERPINA3, SLC12A5, ZIC3

Column: 41380_2025_3119_MOESM1_ESM.pdf-343-Gene_symbol
Genes (8): ADAMTS1, BIVM-ERCC5, CCPG1, CSF1R, DNAJB14, MFSD6, NAIP, RGPD6

Column: 41380_2025_3119_MOESM1_ESM.pdf-344-Gene_symbol
Genes (8): ADAMTS1, CEMIP, CHRM4, FLRT1, KCNB1, SLC43A3, TBCE, UTP14C

Column: 41380_2025_3119_MOESM1_ESM.pdf-345-Gene_symbol
Genes (23): ACAD11, ANOS1, CASP1, CHDH, DDX39B, DDX60L, ERC2, FAM107A, FAM156B, GPX3, GRAMD1A, GTF2IRD2, KRT80, MFAP3L, MGLL, MUSTN1, NFATC4, NPIPB4, PPAN-P2RY11, RGPD8, S1PR1, SFI1, SYCP2

Column: 41380_2025_3119_MOESM1_ESM.pdf-346-FAM222A
Genes (23): ACSBG1, ATP1A2, DIO3, DISP3, DLGAP1, DLL3, DNAH9, FAM181B, FOXP2, HMGCS2, INSYN1, ISLR, NRXN3, NYNRIN, PDK4, PDLIM3, PDZD2, PHETA1, PPARA, PPP2R2B, RGS8, SATB1, TTC23L

Column: 41380_2025_3119_MOESM1_ESM.pdf-347-Gene_symbol
Genes (9): ADAMTS4, ADORA2A, ANKRD18A, ASDURF, EFCC1, FRY, PCDH19, ZCWPW1, ZNF761

Column: 41380_2025_3119_MOESM1_ESM.pdf-350-Gene_symbol
Genes (29): ACTA1, ADCY7, ADGRA1, ARID3A, ATP13A4, CILK1, CPLX2, DENND1C, DNM3, FBN3, GJB2, IFIT2, KLHL4, MASP1, MGAT4C, MYT1, NPL, NRXN3, NTRK2, P2RY6, PKP1, RGR, RGS8, SERPINA3, SLC12A5, SORCS2, SPRN, VAV3, ZIC3

Column: 41380_2025_3119_MOESM1_ESM.pdf-351-DIPK1C
Genes (28): ANGPTL1, ATCAY, C4B, CACNG7, CHRNA1, COL14A1, CRMP1, DLGAP1, ENTREP2, HBA1, HFM1, HOXB3, IGFBP5, NALF2, NDRG2, NFE2L3, PCDH1, PMEPA1, RASL11B, RGS16, ROR1, SERPINF1, SLC26A7, SPOCK1, TMEM45A, TOX3, YPEL2, ZFR2

Column: 41380_2025_3119_MOESM1_ESM.pdf-352-FILIP1L
Genes (34): ACTG2, ANK3, C1orf50, CPLX1, DLX5, EFHD1, ELAVL3, EPHB3, GIN1, HDC, IDE, INSM1, KCNN4, KREMEN2, LCORL, LEFTY2, LRRC3, MFAP4, PCDH19, PLP1, PTPN4, RCOR2, RNF180, SCD5, SHROOM2, SSPN, SULF2, TMEM67, TNFRSF19, TRIM2, TSPAN15, YBX2, ZNF175, ZNF641

Column: 41380_2025_3119_MOESM1_ESM.pdf-353-LRRTM2
Genes (30): ARHGEF3, AUTS2, BMP2, CD24, DEPTOR, DMXL1, DST, ESPN, GNG2, GNG4, GRHL3, HS3ST3A1, MAST1, MT-ND3, MYO18A, NOG, PAK3, POLR2J3, PRDM1, PSEN2, SDC4, SDK1, SFXN2, SRD5A3, VCAM1, VWA1, ZBTB38, ZBTB7B, ZNF414, ZNF814

Column: 41380_2025_3119_MOESM1_ESM.pdf-354-PURPL
Genes (25): CSPG4, DGKH, EEF1A1, FRMD6, FTH1, HEG1, HERC2, HOPX, ITPR3, LOXL2, MDGA1, MDN1, NBPF9, NOTCH2NLA, NQO1, NRP1, PARVB, PCNT, PGM5, PLEKHG4B, PPP1R1B, PREX1, SHC3, SYNCRIP, TLE3

Column: 41380_2025_3119_MOESM1_ESM.pdf-355-PI15
Genes (31): ADAMTS9, ALMS1, ANGPTL4, B3GALT1, CASQ1, CLTCL1, CYP1B1, CYP7B1, DNMT1, ECHDC3, ETV4, F3, FBN1, FBN2, GABRQ, GNAO1, HLA-DMB, HSPA1A, ITGB3, KMT2A, MACF1, MSH5, MYBL1, NAV2, NBPF14, NCKAP5, OPLAH, PHF11, RFX4, SEMA5A, STK17B

Column: 41380_2025_3119_MOESM1_ESM.pdf-356-B3GALT5
Genes (31): A2M, ALPL, AMBN, ATP1A2, CADM2, CARD16, CDH1, CDH6, COL5A1, CUL9, ERBB4, ETS2, FAM156A, FIGN, FKBP11, FOXJ1, GPR135, ITGA5, NBEA, NBPF19, NEK11, OBSCN, PLAUR, RALYL, SAP30L, SLC1A2, TEK, TMEM91, TTLL3, UNC80, UTRN

Column: 41380_2025_3119_MOESM1_ESM.pdf-357-RBPMS2
Genes (26): ANKRD36, AQP4, ASH1L, ATOH8, B3GAT2, CFAP126, CNR1, DLC1, ENPP2, FAM181A, FAM229A, FMN1, HKDC1, IL11RA, KANTR, MFAP5, NPIPB5, PDE8B, SDK2, SEMA6D, SH3BP1, SORL1, TBC1D2, TGFBI, VPS13D, ZNF483

Column: 41380_2025_3119_MOESM1_ESM.pdf-358-LINC00174
Genes (24): B3GNT9, BDNF, C6orf118, CD101, DOK6, DRC1, EPAS1, FAT3, IER3, KIAA1614, KMT2D, LY6H, MICAL2, NWD1, PHLDB2, SFRP4, SMTN, SYT14, TC2N, TLR4, TNXB, TRERF1, TRPV3, XYLT1

Column: 41380_2025_3119_MOESM1_ESM.pdf-359-SYNE2
Genes (27): AHNAK, ANKRD36C, ANKRD63, ARHGEF28, CCDC80, CFAP92, CXCL12, DNAH1, DNAH6, ELMOD1, EMILIN1, FHIP1A, G0S2, IGFBP4, INSYN2B, MC1R, MGST1, NPIPB4, RGS4, RYR2, SIAH3, TCIRG1, TMEM132E, TNFAIP8, TSHZ3, VSTM4, WNT5B

Column: 41380_2025_3119_MOESM1_ESM.pdf-360-ADAMTSL1
Genes (24): AHRR, AMN, CHRFAM7A, COL5A2, EHBP1L1, EMP1, FUT9, HMGA2, IL1R1, KRT18, MICB, MMRN1, NBPF20, PCOLCE, PNPLA7, PTGS1, SCAND3, SCEL, SERPINE1, SLFN5, ST3GAL1, STC2, TNFRSF1B, TRABD2A

Column: 41380_2025_3119_MOESM1_ESM.pdf-361-GRIN2D
Genes (29): BICC1, CAPG, CAVIN2, CCR1, CHODL, CIMIP5, CLDN11, DSP, FAT4, FLG, FLNC, FN1, GALNT5, GDF10, H1-0, HECW2, IFNE, JCAD, MDGA2, MOK, MT2A, MYRF, OTULINL, QPRT, RCN3, SKAP2, SLIT3, STXBP6, TFPI

Column: 41380_2025_3119_MOESM1_ESM.pdf-362-CHST8
Genes (31): ABCA13, ADAMTS6, ALDH3A1, CD68, CDCP1, COL1A2, COL6A2, CPZ, DLGAP2, DNER, ETS1, GABRE, GATA2, HMOX1, IL7R, ITGA10, MAK, MRGPRF, MRS2, MYL9, OXTR, PAPPA, SEMA7A, SOD3, STAT6, TAS2R4, TAS2R5, TGM2, TMC6, TMEM154, VWF

Column: 41380_2025_3119_MOESM1_ESM.pdf-363-GREM1
Genes (30): ABI3BP, ANPEP, BNC1, CASP4, CLMP, COL12A1, CYBA, ECM1, FGF5, GOLGA8N, GPNMB, ISL1, LRRK1, LRTOMT, MYPN, PARP8, PRSS12, RGPD6, ROR2, SH2D4A, SLC16A3, SLC16A7, SLC22A1, SLC43A3, TBX15, THRB, TMEM200A, TNNT1, TOR4A, WNT5A

Column: 41380_2025_3119_MOESM1_ESM.pdf-364-EMILIN2
Genes (29): ABLIM3, AOX1, BGN, CASP10, CCBE1, CDK15, CFH, FAM167A, FOXD1, FOXF1, GALNT6, GPRC5A, HTATIP2, HTR1F, IL1B, INHBA, LTBR, LY6K, NCAM2, NLRP1, PEAR1, PRRX2, PSG4, RAB3B, RAC2, TFAP2A, VEGFC, VRK2, WNK4

Column: 41380_2025_3119_MOESM1_ESM.pdf-365-ENG
Genes (28): ADAMTS2, CCN4, CDH13, CLEC14A, COL13A1, COL3A1, COL6A3, DKK1, EBF3, FLI1, FOXC2, FOXL1, FXYD5, GPAT2, HOXA9, IGF2, KRT34, MLPH, MME, MT1E, NR2F2, QNG1, SERPINB2, SHOX2, SLC17A9, SRGN, TBX18, UTP14C

Column: 41380_2025_3119_MOESM1_ESM.pdf-366-Gene_symbol
Genes (32): ATCAY, ATP13A4, C4B, CHRD, CILK1, COL14A1, COL25A1, CPLX2, DENND1C, DIPK1C, DNM3, GJB2, HEY1, KLHL4, MGAT4C, MMP7, MYT1, NDRG2, NPL, NTNG2, NTRK2, PCDH1, PKP1, RBMS3, RGR, RGS8, RLBP1, SERPINA3, SORCS2, SPRN, VAV3, ZIC3

Column: 41380_2025_3119_MOESM1_ESM.pdf-367-SERPINF1
Genes (36): ACVR2A, ANGPTL1, ANK3, ARID3A, BCAN, CACNG7, CRMP1, DLGAP1, DLX5, ENTREP2, FBXO25, GIN1, HBA1, HDC, HOXB3, IGFBP5, INSM1, MFAP4, NFE2L3, PAK3, PCDH19, PMEPA1, PRDM1, RASL11B, RGS16, RNF180, ROR1, SCD5, SEZ6L, SFMBT2, SPOCK1, TMEM178B, TOX3, ZNF175, ZSCAN12, ZSCAN31

Column: 41380_2025_3119_MOESM1_ESM.pdf-368-SP4
Genes (32): ACTG2, ANOS1, ARHGAP42, CD24, DAB1, DMRTA2, ECHDC3, ESPN, FBXL16, GNG2, GNG4, GPR161, HSPA1A, JADE3, LCORL, LYN, MAFF, MAST1, MCCC2, MT-ND3, MYH14, PTPN4, PXDN, S100A6, ST8SIA5, SULF2, TNFRSF19, TSPAN15, VWA1, ZBTB38, ZNF69, ZNF782

Column: 41380_2025_3119_MOESM1_ESM.pdf-369-ZC3H8
Genes (37): A2M, ADAMTS9, ALPL, AXL, CARD16, CASQ1, CDH6, CSPG4, CYP1B1, F3, FBN2, FOXJ1, FRMD6, GABRQ, GSDMD, HEG1, ITGA5, ITGB3, LOXL2, LRP2, LRRC15, MYO18A, NBEA, NRP1, PDE3A, PDE8B, PLAUR, RFX4, SDC4, SEZ6, SH3BP1, SLC1A2, TMPRSS5, TTLL3, UTRN, WLS, ZNF483

Column: 41380_2025_3119_MOESM1_ESM.pdf-370-SEMA6D
Genes (35): AHNAK, ANKRD63, ATP1A2, ATP8B1, B3GAT2, B3GNT9, C6orf118, CDC42BPG, CNR1, COCH, COL5A1, COLEC12, CXCL12, DGKH, DTX4, ENPP2, ERBB4, ETS2, HKDC1, JHY, OPLAH, PGM5, RBMS1, RBPMS2, SMTN, SORL1, SYNE2, TBC1D2, TEK, TES, TLR4, TRERF1, TRIM71, TRPV3, VPS13D

Column: 41380_2025_3119_MOESM1_ESM.pdf-371-B3GALT1
Genes (36): ADAMTSL1, AHRR, ATOH8, BDNF, CFAP126, CHRFAM7A, COL5A2, CTDSPL, CTSH, ELMOD1, EMILIN1, FAM181A, FAM229A, FANCD2, FAT3, FHIP1A, FMN1, G0S2, HMGA2, IER3, IGFBP4, IL1R1, INSYN2B, MFAP5, MMRN1, PPP1R13L, RYR2, SERPINE1, SFRP4, SIAH3, TC2N, TGFBI, TMEM132E, TRMT9B, WNT5B, XYLT1

Column: 41380_2025_3119_MOESM1_ESM.pdf-372-FUT9
Genes (33): ABCA13, CACNA1C, CAVIN2, CCDC80, CHST9, DSP, EHBP1L1, EMP1, EPAS1, FLG, GALNT5, GATA2, JCAD, KRT18, LRRC2, MGST1, MT2A, MYRF, NMRAL1, NWD1, PAPSS2, PCOLCE, PTGS1, RCN3, SCAND3, SCEL, SLC6A16, SLFN5, SLIT3, ST3GAL1, STC2, TFPI, TGIF2-RAB5IF

Column: 41380_2025_3119_MOESM1_ESM.pdf-373-MOK
Genes (36): ADAM8, ALDH1L2, ALDH3A1, BICC1, CDCP1, CHODL, CHRM3, CLDN11, COL6A2, CPZ, DNER, FLNC, FN1, GDF10, GOLGA8N, H1-0, HECW2, HMOX1, IL7R, LRRK1, MYL9, OTULINL, OXTR, PRSS12, PSORS1C1, SEMA7A, SOD3, TBX15, TCEA3, TGM2, TMEM200B, TRABD2A, TRIM38, VWF, WDR38, WNT5A

Column: 41380_2025_3119_MOESM1_ESM.pdf-374-MRGPRF
Genes (34): ABI3BP, ANPEP, BNC1, CAPG, CLMP, COL1A2, COPZ2, CYBA, ECM1, EMILIN2, ETS1, FAM167A, FGF5, GPNMB, GREM1, HTATIP2, LRTOMT, LY6K, MME, MRS2, MYPN, PAPPA, PDZD2, PEAR1, PID1, RAB3B, RGPD6, ROR2, SH2D4A, SLITRK2, STAT6, TAS2R4, THRB, TOR4A

Column: 41380_2025_3119_MOESM1_ESM.pdf-375-SLC17A9
Genes (34): ABLIM3, ALDH1A2, AOX1, APBB1IP, ARHGAP24, BGN, CASP10, CCBE1, CDH13, CLEC14A, COL12A1, COL3A1, CPED1, FLI1, FOXD1, FOXF1, FXYD5, GALNT6, GPRC5A, IGF2, IL1B, INHBA, LTBR, NLRP1, PARP8, PRRX2, RAC2, RET, SERPINB7, SLC16A3, SLC43A3, TFAP2A, VEGFC, WNK4

Column: 41380_2025_3119_MOESM1_ESM.pdf-376-CCN4
Genes (16): ADAMTS1, ADAMTS2, COL6A3, DKK1, EBF3, ENG, FOXC2, FOXL1, HOXA9, KRT34, KRTAP2-3, MLPH, MT1E, NR2F2, TBX3, VRK2

Column: 41380_2025_3119_MOESM1_ESM.pdf-377-Gene_symbol
Genes (34): ANKRD44, ATP13A4, B3GALT2, CCDC87, CHRD, COL25A1, CPLX2, DENND1C, DIPK1C, DNM3, ELFN2, GJB2, HSPB8, IFIT2, KLHL4, LDLRAD4, MASP1, MGAT4C, MMP7, MYT1, NPL, NRXN3, NTNG2, NTRK2, PCDH1, RGR, RGS8, SERPINA3, SPNS2, SPOCK1, SSPN, TEC, TUBB4A, ZIC3

Column: 41380_2025_3119_MOESM1_ESM.pdf-378-DLGAP1
Genes (36): ANGPTL1, APCDD1, BCAN, CACNG7, COL14A1, CPLX1, CRMP1, DLX5, ENTREP2, GNG2, HBA1, HOXB3, IGFBP5, NALF2, NDRG2, NFE2L3, PAK3, PCDH19, PKP1, PMEPA1, PRDM1, PXMP4, RBMS3, RGS16, RIMS3, RNF180, SCD5, SCUBE2, SERPINF1, SHC2, SORCS2, SPRN, ST18, STMN4, TOX3, WNT11

Column: 41380_2025_3119_MOESM1_ESM.pdf-379-ZC3H6
Genes (28): ANKRD49, C1orf50, CD24, DMD, EPHB3, FILIP1L, GNG4, GRIA4, INSM1, KCNN4, LCORL, MAST1, MFAP4, MT-ATP6, MT-ATP8, MT-ND2, MT-ND3, MT-ND5, NOG, PHYHIPL, RASSF4, SFMBT2, SHROOM2, ST8SIA5, TLL2, TNFRSF19, TSPAN15, ZNF175

Column: 41380_2025_3119_MOESM1_ESM.pdf-380-COX2
Genes (30): ADCY9, ALMS1, ARRB1, AXL, B3GAT1, CADM2, CLTCL1, DRD4, FIGN, FTH1, GABRQ, HEG1, HLA-DPA1, HLA-DRB1, HLA-DRB5, ITGA5, MACF1, MAFF, NBEA, NEFH, NRP1, PSEN2, S100A6, SDC4, SDK1, SGK1, TLE3, TTLL3, UBR4, ZBTB38

Column: 41380_2025_3119_MOESM1_ESM.pdf-381-FAM124A
Genes (34): ADAMTS9, ADM, ANGPTL4, ARMCX1, B3GALT5, CASQ1, CBR3, CCDC188, CSPG4, ELF4, EPPK1, KANTR, KDM7A, KMT2D, LRRC15, MBOAT1, MSH5, MYO18A, NBPF14, NBPF19, NCKAP5, NPIPB5, NR4A3, PDE3A, PI15, RALYL, RFX4, S100A4, SLC1A2, STK17B, TIRAP, TLR4, WDR62, WLS

Column: 41380_2025_3119_MOESM1_ESM.pdf-382-FBN2
Genes (32): A2M, B3GALT1, CDH1, CDH6, CKLF, COCH, CYP1B1, DGKH, DTX4, FKBP11, GNAO1, GRIN2B, HLA-DMB, HLA-DPB1, JHY, KCNAB2, LY6H, MFAP5, MYBL1, NBPF10, NEK7, NFATC4, PHF11, PRX, RBPMS2, SECTM1, SEMA6D, SH3BP1, SORL1, TBC1D2, TENT5B, TRERF1

Column: 41380_2025_3119_MOESM1_ESM.pdf-383-ENPP2
Genes (31): ALPL, ATOH8, B3GALT4, C6orf118, CAMK4, CARD16, CD101, CFAP92, CNR1, COLEC12, CRISPLD2, DRC1, EPAS1, FAM181A, FBN1, FHIP1A, FOXJ1, FRMD6, HKDC1, IER3, LIN9, LOXL2, NEK11, NFRKB, PARVB, PLAUR, PNPLA7, SFRP4, TEK, VPS13D, WNT5B

Column: 41380_2025_3119_MOESM1_ESM.pdf-384-SLC1A1
Genes (27): AHNAK, ANKRD63, B3GNT9, CXCL12, EMILIN1, FMN1, G0S2, ITGB3, KIAA1614, MICAL2, NPIPB4, PCDH17, PRKN, PTGS1, RGS4, SCART1, SDK2, SIAH3, SLC6A16, SLFN5, STC2, SYNE2, TC2N, TGFBI, TRPV3, XYLT1, ZNF483

Column: 41380_2025_3119_MOESM1_ESM.pdf-385-IL1R1
Genes (30): ATP2A1, CAVIN2, CFAP126, COL5A2, CTDSPL, EHBP1L1, ELMOD1, EMP1, FRMD4B, FUT9, GRAMD1C, HMGA2, IGFBP4, MMRN1, NBPF20, PCOLCE, PHLDB2, QPRT, RYR2, SCEL, SERPINE1, SLC6A6, SLX1B, SMTN, ST3GAL1, SYT14, TNFRSF1B, TNXB, UPK3BL1, VIPR1

Column: 41380_2025_3119_MOESM1_ESM.pdf-386-CYSRT1
Genes (28): ABCA13, ALDH1L2, CCDC80, CEMIP, CHODL, CHRM3, CHST9, CIMIP5, CLDN11, FLG, GALNT5, GDF10, HECW2, HLA-DQB2, IL7R, JCAD, KCNMB3, KLF2, MGST1, MICB, MOK, NWD1, OTULINL, RCN3, RGPD8, SEMA7A, SLIT3, TFPI

Column: 41380_2025_3119_MOESM1_ESM.pdf-387-DSP
Genes (32): ADAMTS6, AHRR, ALDH3A1, BICC1, BNC1, CD68, CLMP, CPZ, DNER, DOCK10, FGF5, FLNC, FN1, FTCD, GOLGA8N, GYPC, H1-0, HMOX1, HMSD, KRT18, MRGPRF, MT2A, MYL9, MYRF, OXTR, SCAND3, SKAP2, SOD3, TAS2R4, TOR4A, TRIM38, VWF

Column: 41380_2025_3119_MOESM1_ESM.pdf-388-SH2D4A
Genes (37): ABI3BP, ADORA2A, ANPEP, AOX1, BGN, CAPG, CASP4, CDCP1, COL1A2, COL6A2, COPZ2, ECM1, EMILIN2, ETS1, FAP, FAT4, FOXD1, GATA2, GPNMB, GREM1, HTATIP2, KRT19, MYPN, PAPPA, PDZD2, PEAR1, PRSS12, RAB3B, RAC2, ROR2, STAT6, STING1, TBX15, TGM2, TRPV2, TSHZ2, WNT5A

Column: 41380_2025_3119_MOESM1_ESM.pdf-389-SLC16A3
Genes (33): ABLIM3, CCBE1, CCN4, CDK15, CFH, CGAS, CLEC14A, COL12A1, COL3A1, CYBA, ENG, FAM167A, FLI1, FOXF1, GPRC5A, HTR1F, IGF2, IL1B, INHBA, KRTAP2-3, LTBR, LY6K, MRS2, MUC16, PARP8, PID1, PRRX2, PSG4, QNG1, SLC43A3, TFAP2A, VEGFC, WNK4

Column: 41380_2025_3119_MOESM1_ESM.pdf-390-CDH13
Genes (18): ADAMTS1, COL6A3, DKK1, EBF3, FOXC2, FXYD5, GPAT2, HOXA9, KRT34, MLPH, MT1E, NR2F2, SERPINB2, SLC17A9, SRGN, TBX3, UTP14C, VRK2
